Paper: PMC6395960
Gene lists read by software from the paper's tables and supplementary files (Rummagene). Names were converted to human gene symbols, whatever the organism studied; row order is not kept.

Column: etm-17-03-2129.nxml--External_gene_ID
Caption: we listed the literature information only of the validated gene in all the genes (**Table IV**)  The validated target gene referencesLARP4TSPAN4TWF1TPM3LPLZNF652BET1TRAF6
Genes (16): ANKRD46, B3GNT2, CDC37L1, CHM, DCAF17, EIF1AY, GUF1, PCYOX1, PRMT3, PTGS2, QDPR, STEAP4, TMEM185B, TRMT1L, TUBB1, ZNF652

Column: etm-17-03-2129.nxml--Target_gene
Caption: we listed the literature information only of the validated gene in all the genes (**Table IV**)  The validated target gene referencesLARP4TSPAN4TWF1TPM3LPLZNF652BET1TRAF6
Genes (8): BET1, LARP4, LPL, TPM3, TRAF6, TSPAN4, TWF1, ZNF652
